Paper: PMC7359313
Source: Rummagene, which extracts columns of genes from supplementary tables. Genes are given as human symbols even where the study used another organism, and not in the table's order.

Column: 41398_2020_Article_881.nxml--Enzyme
Caption: rs143078230 in SMPDL3B, rs139609178 in CERS2, rs200333847 in FADS3, and rs41273880 in ELOVL5 (Table **2a**)  Results of the association analysis for common/rare variants in MTA cohort by (A) single- and (B) multiple-locus linear mixed modelsGeneHGVS nomenclatureGALCCERS6SMPD1SMPDL3BCERS2FADS3ELOVL5
Genes (34): ACER2, ACER3, ASAH2, CERS2, CERS3, CERS4, CERS5, CERS6, DEGS2, ELOVL2, ELOVL3, ELOVL4, ELOVL5, ELOVL6, ELOVL7, ENPP7, FADS2, FADS3, S1PR2, S1PR3, S1PR4, S1PR5, SGMS2, SGPP2, SMPD2, SMPD3, SMPD4, SMPDL3A, SMPDL3B, SPHK2, SPTLC2, SPTLC3, SPTSSA, SPTSSB

Column: 41398_2020_Article_881.nxml--Gene
Genes (22): ACER1, ASAH1, B4GALT6, CERK, CERS1, CERT1, DEGS1, ELOVL1, FADS1, GAL3ST1, GALC, KDSR, NSMAF, S1PR1, SGMS1, SGPL1, SGPP1, SMPD1, SPHK1, SPTLC1, UGCG, UGT8

Column: 41398_2020_Article_881.nxml--Unnamed_3
Genes (7): CERS2, CERS6, ELOVL5, FADS3, GALC, SMPD1, SMPDL3B
